Paper: PMC12122870
Source: Rummagene, which extracts columns of genes from supplementary tables. Genes are given as human symbols even where the study used another organism, and not in the table's order.

Column: 41598_2025_99727_MOESM1_ESM.pdf-1-IL-8
Genes (43): TNFSF14 CXCL10 TNF CD244 CCL3 CXCL6 CXCL5 CD6 CXCL9 CXCL11 ARTN IL12B CD5 CCL7 CXCL1 CCL2 CST5 HGF VEGFA KITLG S100A12 TNFRSF11B CDCP1 CCL28 OSM GDNF IL18 AXIN1 IL17A SIRT2 CCL13 IL6 TNFSF11 CCL11 CCL19 IL10RB CD274 MMP10 CCL4 IL17C DNER CCL23 TNFSF10

Column: 41598_2025_99727_MOESM1_ESM.pdf-2-CD40
Genes (10): CCL20 SULT1A1 LTA CSF1 LIF ADA TNFRSF9 FGF19 TNFSF12 STAMBP

Column: 41598_2025_99727_MOESM1_ESM.pdf-3-CD54
Genes (11): KLRB1 MRC1 NCAM1 SELL IL7R KLRD1 KIT SELP IL3RA CEACAM8 CD163
